Paper: PMC11270025
Source: Rummagene, which extracts columns of genes from supplementary tables. Genes are given as human symbols even where the study used another organism, and not in the table's order.

Column: DataSheet1.docx-0-Gene
Genes (5): ALPL, BGLAP, COL1A1, GAPDH, RUNX2
